Paper: PMC4453063
Gene lists read by software from the paper's tables and supplementary files (Rummagene). Names were converted to human gene symbols, whatever the organism studied; row order is not kept.

Column: supp_evv068_Supplemental_Tables.xls-Table_S1-Unnamed_0
Caption: Supplementary Data
Genes (18): ADRM1 PSMC1 PSMC2 PSMC3 PSMC4 PSMC5 PSMC6 PSMD1 PSMD11 PSMD12 PSMD13 PSMD14 PSMD2 PSMD3 PSMD4 PSMD6 PSMD7 PSMD8

Column: supp_evv068_Supplemental_Tables.xls-Table_S10-Table_S10_Accession_numbers_for_IFNγ-inducible_LMPs_in_Sauropsida
Caption: Supplementary Data
Genes (6): PSMB10 PSMB5 PSMB6 PSMB7 PSMB8 PSMB9
